Gene lists read by software from the paper's tables and supplementary files (Rummagene). Names were converted to human gene symbols, whatever the organism studied; row order is not kept.

Genes (53): ADPRH, ARGFX, ARHGAP31, ATAD2, CA6, CASZ1, CD80, CLSTN1, CORT, CTNNBIP1, DERL1, DFFA, EXOSC10, FBXO40, FSTL1, GOLGB1, GPR156, GPR157, GSK3B, GTF2E1, H6PD, HCLS1, HGD, KIF1B, LRRC58, LZIC, MASP2, NDUFB4, NMNAT1, NR1I2, PEX14, PGD, PIK3CD, PLA1A, POGLUT1, POLQ, POPDC2, RABL3, RBP7, SACK1A, SLC25A33, SLC2A5, SPSB1, SRM, STXBP5L, TARDBP, TBC1D31, TIMMDC1, TMEM201, TMEM39A, UBE4B, ZHX1, ZHX2
Column: Table4.DOCX-0-Gene_Name
Caption: Click here for additional data file

Genes (15): A4GNT, ARMC8, CCSER1, CEP70, CLDN18, DBR1, DZIP1L, ESYT3, FAIM, FOXL2, GRID2, MRAS, NME9, PIK3CB, SOX14
Column: Table3.DOCX-0-Gene_Name
Caption: Click here for additional data file

Genes (8): CAND1, GRIP1, HELB, HMGA2, IRAK3, LLPH, MSRB3, TMBIM4
Column: Table2.DOCX-0-Gene_Name
Caption: Click here for additional data file

Paper: PMC10702769
